Source: Rummagene, which extracts columns of genes from supplementary tables. Genes are given as human symbols even where the study used another organism, and not in the table's order.

Genes (10): LAG3 IDO1 NT5E PDCD1 CTLA4 VTCN1 CD274 ICOS CD70 TNFSF9
Column: 12859_2023_Article_5386.pdf-1-Unnamed_1

Genes (14): TTN NF1 CIC LRP2 PIK3CA RYR2 ATRX MUC16 FLG IDH1 PTEN COL6A3 EGFR TP53
Column: 12859_2023_Article_5386.pdf-2-2B_ll_c_ell

Genes (5): IDH2 IDH1 ATRX BCOR TP53
Column: 12859_2023_Article_5386.pdf-2-M_ac

Genes (5): NT5E TNFSF9 TNFRSF18 CD70 VTCN1
Column: 12859_2023_Article_5386.pdf-3-Unnamed_1

Genes (5): TNFRSF18 IDO1 CD274 CTLA4 ICOS
Column: 12859_2023_Article_5386.pdf-8-VTCN1

Genes (25): DNMT1 METTL3 ZC3H13 TRMT10C ALKBH3 WTAP TRMT61A NOP2 TRMT6 RRP8 RBM15 TRDMT1 RBM15B SAMTOR NSUN7 NSUN3 DNMT3A NSUN2 TRMT61B METTL16 ALKBH1 DNMT3B NSUN4 METTL14 NSUN5
Column: 12859_2023_5386_MOESM2_ESM.xlsx-Table_S1-Unnamed_1
Caption: report studies [5, 17], a list of 39 m6A/m5C-related genes was yielded (Additional file **2**)  Additional file 2. Supplemental Tables

Genes (14): YTHDC2 HNRNPC YTHDC1 FMR1 IGF2BP1 HNRNPA2B1 LRPPRC RBMX YTHDF2 IGF2BP3 YTHDF3 YTHDF1 IGF2BP2 ALYREF
Column: 12859_2023_5386_MOESM2_ESM.xlsx-Table_S1-Unnamed_2
Caption: report studies [5, 17], a list of 39 m6A/m5C-related genes was yielded (Additional file **2**)  Additional file 2. Supplemental Tables

Genes (12): NOTCH1 ATRX CIC PIK3CA TP53 TTN FUBP1 MUC16 IDH2 SMARCA4 ARID1A IDH1
Column: 12859_2023_5386_MOESM1_ESM.pdf-0-69
Caption: The flow chart of this study was present in Additional file **1**  Additional file 1. Supplemental Figures

Genes (12): NF1 LRP2 EGFR PTEN PIK3CA IDH1 TTN ATRX TP53 MUC16 PIK3R1 FLG
Column: 12859_2023_5386_MOESM1_ESM.pdf-0-Unnamed_8
Caption: The flow chart of this study was present in Additional file **1**  Additional file 1. Supplemental Figures

Paper: PMC10320943
